Paper: PMC4944514
Gene lists read by software from the paper's tables and supplementary files (Rummagene). Names were converted to human gene symbols, whatever the organism studied; row order is not kept.

Column: 13052_2016_Article_276.nxml--Gene; 13052_2016_276_MOESM1_ESM.docx-0-Gene
Caption: Using the NCBI PubMed Entrez database, a total of **1**  The 16 investigated SNPs with reported links with asthma, obesity, or HDL-CIL1R1ACP1GNPDA2IL13ADRB2rs1042714rs1042713TNF-ars1800629rs361525LEPACErs4311GSDMBPRKCArs9901804
Genes (10): LEP, TNF, GSDMB, ACP1, GNPDA2, IL13, IL1R1, PRKCA, ACE, ADRB2

Column: 13052_2016_276_MOESM2_ESM.docx-0-Gene
Genes (8): PRKCA, ACP1, IL1R1, ACE, LEP, ADRB2, GSDMB, IL13
